Paper: PMC6889377
Gene lists read by software from the paper's tables and supplementary files (Rummagene). Names were converted to human gene symbols, whatever the organism studied; row order is not kept.

Column: 41467_2019_13420_MOESM4_ESM.xlsx-210_gene_hits-id
Caption: We utilized an optimized genome-wide sgRNA library**1**  Supplementary Data 1
Genes (204): TIPE3, OR14I1, GRN, RAB26, SNX13, CLDN12, DPH3, DSP, KCNK13, KRTAP10-8, MZT2A, RPS6KA3, PDLIM5, NFE2, ELP5, NDUFB10, RPS5, SCN9A, GAK, DSC3, TCL1A, OR2V1, EZH2, PCBD1, IDO1, PKN3, CD69, PGPEP1, DCK, C9orf85, RTL6, USP43, EIF2B3, NOL10, SPMIP5, ELP1, LAMTOR2, HNMT, SPINT2, CASP8, TRMT5, ZNF491, UQCR10, BTN3A1, FNBP1, XIRP1, RNF11, PEF1, RELN, TAF1C, HSPA8, CD320, SMG8, MRC1, ALDOA, ADAMTS2, ELP3, FBXW10, TKT, WARS2, IQSEC3, FEZ1, GABRR3, GPR157, NGB, RAB1B, B3GAT1, ZNF268, SOX10, HNF1A, TP53, RPL26, ITIH3, SYNCRIP, DCAF7, UQCRC1, IRAK1, PMS2, ELP6, DNASE2B, RPP21, THAP3, POFUT2, GABRG1, SIRPB2, CORIN, ELAC2, SNRPN, TLX3, SPINK8, OGN, TENT5B, ATP13A2, PHB1, PGAM1, ZNF814, SCGB1A1, PGCKA1, ELP4, CSRP3, RNF150, SPACA5, SDC3, CDKN1A, NTRK1, KLHL25, SCML2, UGT1A1, EIF3I, KDM6A, OR4N2, CDC25A, PIGH, C11orf16, EMG1, SLC22A16, RPS16, OR13C2, C4BPA, RBFOX3, ELP2, ILF3, PRM2, HSD17B8, ACTG2, MID1IP1, MAPK3, KCNJ16, PEX26, SULT1B1, DHX9, IRF5, MAGEB18, TIMM10B, TSEN2, TRAK2, ADAM20, ACTL6A, SNRNP25, PRELID1, S100G, PTEN, ERI3, TSPO2, ALKBH4, ALDH1A1, KLHL27, UEVLD, SMIM29, RTTN, TMEM45A, FAM241B, SYNGR4, TSPYL6, CR1, DLL4, VAC14, CYP1A2, RUSC1, SAMM50, GPR3, GNA13, RNF4, EIF2B4, PPARD, ACBD6, QRFPR, NAPSA, PLA2G2A, NOP16, BID, NEK3, LPAR5, CHDH, SPP1, ANO5, LYRM9, HEATR1, KMT2C, ZNF423, KRTAP21-3, ACD, MSI2, COPG1, SLC2A1, APOC3, LYRM1, RNF152, SPDYE4, RHOBTB1, RDH16, OR2G6, DENND5B, ACOT11, AKR1A1, TNFRSF17, GPX6, ODAM, HFE, ZKSCAN2, WDR36, ZNF550, UCHL1, BRICD5

Column: 41467_2019_13420_MOESM7_ESM.xlsx-Fig_S5-Unnamed_1
Genes (6): SLC7A11, PERP, RPS27L, BAX, SESN1, MDM2
